Paper: PMC9986102
Gene lists read by software from the paper's tables and supplementary files (Rummagene). Names were converted to human gene symbols, whatever the organism studied; row order is not kept.

Column: mmc1.docx-0-Set
Caption: Supplementary Table S1
Genes (15): RPS17, RPS19, RPS20, RPS16, RPS13, RPS23, RPS24, RPS25, RPS5, PSMD1, RPS27, RPS26, RPS15, RPS18, RPS21
